Paper: PMC11388170
Source: Rummagene, which extracts columns of genes from supplementary tables. Genes are given as human symbols even where the study used another organism, and not in the table's order.

Column: mmc1.pdf-2-CD68; mmc4.pdf-28-CD68
Genes (7): ACTA1 COL1A1 CXCL8 IL1B IL6 TGFB1 VIM

Column: mmc1.pdf-7-Unnamed_1; mmc4.pdf-33-Unnamed_1
Genes (12): CIDEC CMTM3 CRTC2 CSF1 CXCL12 DYRK1B FHL2 LOXL2 PHLPP2 PTPN14 S1PR2 SATB1

Column: mmc1.pdf-8-Unnamed_1; mmc4.pdf-34-Unnamed_1
Genes (13): ATF3 BACH2 CFTR IL11 KLHL3 MICAL2 PLD1 SEMA3C SHMT2 STK38 TGFB1I1 TLR2 TNFRSF9

Column: mmc1.pdf-9-Unnamed_3; mmc4.pdf-35-Unnamed_1
Genes (13): CBLB COLGALT2 COX10 CTSE DUSP16 ERBB3 ERBB4 IGFBP3 INHBE PPARD SEMA3D SPP1 TNFAIP3

Column: mmc1.pdf-10-Unnamed_3; mmc4.pdf-36-Unnamed_3
Genes (64): AAK1 ADAM23 ADAM28 AP5M1 ARHGEF18 ATP8B2 B3GALT1 BMF CAPN15 CDH6 CDK17 CNDP2 CNN1 CNNM1 CXADR DLG5 EBP ELP5 FHDC1 FLRT2 GLIPR1 GP2 GPC4 GPR161 GPR37 HDAC9 HS6ST2 HSPB8 ICAM1 IGDCC3 ITGA2 JADE3 KCTD20 LMTK2 MAP7D1 MEX3A MRPL17 MXRA8 MYRF NEXN NGRN PANX1 PDE3A PLEKHB1 PRL RAB3B RALBP1 RANBP3L RBBP4 RERE RFTN2 RGS2 RNF2 SCRN1 SEMA4G TEAD2 THYN1 TSC22D3 TSLIG3A TSPAN14 TTYH1 TUBA1A WSB1 ZDHHC18

Column: mmc1.pdf-11-Unnamed_3; mmc4.pdf-37-Unnamed_3
Genes (77): ADAMTS12 ANK3 ANO3 ANTXR2 ARHGEF2 ASB2 B4GALNT3 BBC3 BRINP2 BRINP3 BTBD9 CAPN8 CDH16 CDR2L CGNL1 CPA4 DCHS1 DENND2A DGKG DIDO1 DNAJC18 DPYSL2 DPYSL5 EMP3 ETV1 F2RL2 FIBIN FOXP4 GALNT16 GBP2 GPRC5A HCN4 HEPACAM2 HEY2 IFT81 KCNJ16 KRT15 LRRN3 MAP1A MBOAT4 MINK1 MMP11 MUC6 MYO7A MYOF NOSTRIN NPTXR OSBP2 PDE5A PLB1 POU2AF1 PRTG PTGES3L RAB27B RAB30 RAB37 RASSF10 RASSF6 RCSD1 RND1 RNF122 RTN4RL1 SCUBE3 SDC3 SLC37A1 SLC7A1 SPECC1 SPSB4 STOX2 STYK1 SUSD5 SVIL TACC2 TCEAL3 VIL1 VSIG1 WFIKKN1

Column: mmc1.pdf-12-Unnamed_3; mmc4.pdf-38-Unnamed_3
Genes (36): ANK1 ARHGAP31 BIRC3 C1QTNF1 C6 CAMK2A CAMKV CGA CHRDL2 CRISPLD1 DLL4 DNAH11 DNAH17 ENAM FILIP1 FUT1 GNG2 INA ITGB6 LRP1B MGAT3 MLF1 MRAP2 OTOGL P2RX6 PAQR8 PCDHGB1 PCDHGB6 PKHD1L1 PLCH1 S100A3 SRCIN1 SRPX TBC1D32 TMEM154 UNC13D
